Paper: PMC11997137
Source: Rummagene, which extracts columns of genes from supplementary tables. Genes are given as human symbols even where the study used another organism, and not in the table's order.

Column: 41419_2025_7572_MOESM1_ESM.pdf-2-Antibodies
Genes (10): GAPDH, CAT, PROM1, AGPS, PEX16, ABCD3, GPX4, SOAT1, DGAT1, PEX19
